Paper: PMC3944460
Gene lists read by software from the paper's tables and supplementary files (Rummagene). Names were converted to human gene symbols, whatever the organism studied; row order is not kept.

Column: emmm0005-1180.nxml--Gene_name
Caption: LYAR, were identified as showing abnormally high expression in the index DLBCL cell line (**Table 1**)  ‘Off-context’ candidates identified in the nuclear acid soluble fraction from the DLBCL line, B593CCDC86H2AFYMECP2NUMA1LYARSTMN2
Genes (6): CCDC86, LYAR, MACROH2A1, MECP2, NUMA1, STMN2
